Paper: PMC10125003
Gene lists read by software from the paper's tables and supplementary files (Rummagene). Names were converted to human gene symbols, whatever the organism studied; row order is not kept.

Column: NIHMS1861462-supplement-Supplementary_Material.docx-0-Page
Caption: DWDSs (Ikonen et al., 2017). The flowchart methodology of this research is available in **Supplementary file**
Genes (13): FAU, RPS17, RPS18, RPS19, RPS20, RPS21, RPS23, RPS24, RPS25, RPS26, RPS27, RPS28, RPS29
